Paper: PMC8079645
Gene lists read by software from the paper's tables and supplementary files (Rummagene). Names were converted to human gene symbols, whatever the organism studied; row order is not kept.

Column: Table_7.XLSX-GO_Biological_Process_Pax3_DEGs-Genes
Caption: Click here for additional data file
Genes (9): TAGLN, SMIM1, PAX3, MGST3, EGFL7, COL3A1, CRABP2, NKX6-2, BLVRB

Column: Table_7.XLSX-GO_Biological_Process_Sox9_DEGs-Genes
Caption: Click here for additional data file
Genes (5): BLVRB, SOX9, MGST3, IGFBP2, SMIM1

Column: Table_6.XLSX-significant_sox10_motifs-Pax8; Table_6.XLSX-significant_sox10_motifs-ZNF652_HepG2-ZNF652_Flag-ChIP-Seq; Table_6.XLSX-significant_sox10_motifs-ZNF652
Caption: Click here for additional data file
Genes (8): ZSCAN22, GATA3, WT1, ETS1, PRDM10, EBF1, SPI1, ERG

Column: Table_6.XLSX-significant_sox10_motifs-Pax8_1
Caption: Click here for additional data file
Genes (9): PRDM10, ETS1, SPI1, GATA3, ZNF652, ERG, EBF1, ZSCAN22, WT1
